Source: Rummagene, which extracts columns of genes from supplementary tables. Genes are given as human symbols even where the study used another organism, and not in the table's order.

Genes (7): ATP5PF, F2, F3, F5, F7, F8, PSMD1
Column: fbioe-12-1439085.nxml-TABLE_1-Formulation

Paper: PMC11551035
